Paper: PMC7835541
Gene lists read by software from the paper's tables and supplementary files (Rummagene). Names were converted to human gene symbols, whatever the organism studied; row order is not kept.

Column: mmc2.xlsx-1025_potential_targets_of_MXSGT-Supplementary_Table_S4_Potential_targets_of_bioactive_components_in_MXGSD
Genes (1024): GLS EPHX2 ITK SORT1 GRIA1 MAPK10 CNDP2 PREP CA1 IGF1R KEAP1 HRH4 BTK EPHA6 SHBG FGF2 CACNA2D1 MAPK8 AMPD3 HNF4A PLK1 CAMK4 VCP TBXA2R PGR PLA2G2A CHRM4 PIM2 WEE1 COQ8B LTB4R SCARB1 NEU3 PNP PLAT CA12 ASNS TYMS FEN1 ADORA1 CPT2 HTR2A CFD SLC22A2 MMP9 PSEN2 PLAA CHRNA5 IGFBP5 RAF1 BDKRB1 MELK CPB1 CYP51A1 NMUR2 LIG1 NEK2 TACR1 ST6GAL1 PEPD SOAT1 AKR1B10 KDM4E HDAC5 GRM4 LIPC CYP11B1 CHRNB3 CDK13 TK1 CA14 TXK NISCH CNR1 PPP1CC CSF1R MAP3K9 CDC25A PRKACA CYP26B1 EDNRA MOGAT2 ALOX5 HLA-A EPHA8 CDK2 MKNK2 HRH1 KLKB1 STK17B LIMK1 IKBKE PPM1B OPRK1 SIRT2 MAP4K2 DGAT1 ACACB CYP27A1 NR4A2 THRA HIF1A TYMP MMP10 ACHE FYN EP300 BDKRB2 CA4 COMT ADAM10 RXRG NAAA MMP14 OXTR DPP9 RPS6KA3 ALOX5AP CCNE1 AKR1B1 KIF11 PKN1 IDH1 ADAMTS5 EPHA1 LIMK2 SMO EIF2AK3 CASP1 HSD17B3 CCS ECE1 MAOA BLK HMOX2 TRAP1 SSTR5 DRD3 PLA2G1B TSPO GRM1 MARK1 GRK6 TEK FOLH1 SLC6A2 KDM4C RPS6KA5 NR5A2 PDE7A MDM2 CHRM3 TAOK1 RORA BRAF CHIA TRPV1 FN1 GRIN1 IGFBP6 ITGB3 MC4R GRIN2B MMP8 ELOVL6 SLC7A5 REN CSNK2A1 ENPP1 RRM1 TYRO3 MAP2K1 BMX CCKAR PTGER1 JUN MMP2 NFKB1 SLC8A1 IMPDH1 AURKA PTPA SLC6A1 MAST3 MCHR1 RIPK2 BAZ2A CXCR3 IL2 EIF4A1 ADRB3 BACE2 MAPKAPK2 BRD4 SAE1 CA13 NR4A1 SLC6A9 GRB2 MKNK1 PGF FLT1 SLC5A2 SRC MAPK11 GSK3B F2R MAP3K5 HSD17B14 MET FABP2 ACLY FKBP1A EPHB4 CBFB HDAC9 F2 WNT3 SMARCA2 APIP TUBGCP3 CA5A ALK MTNR1B PDK3 GART ERCC5 DAPK1 PPP1CA MYLK HTT SERPINA6 PTGER2 LDLR PIK3C3 XPO1 ESR1 SLC22A12 SF3B3 PRKD3 GRIK1 PTGIS NPBWR1 IL6 TLR9 HSP90AA1 MAOB PIP5K1C GSTM2 BCHE ELANE CTSD ALOX12 KDM1A G6PD PARP10 HSD17B1 KCNH2 SYK CD38 FABP1 DRD4 CPT1B CDK4 CASK MCL1 GABRA2 FGFR2 AVPR2 CA2 CHRM5 KAT2B SGK1 MTTP TRPM8 SLC47A2 CACNA1C ADK ICMT ILK FUCA1 PDE2A DHODH BAD PDE4D ADRA1A SETD7 ERBB2 HRH3 GCG ABHD6 PRKG2 SLC30A2 PRKCH FGF1 JAK2 SLC2A2 DPP4 MAPKAPK5 PNMT GSTA1 F11 PPARG RRM2B AKT1 PRKDC MT-CO2 CTSB NPSR1 CA3 CAPN1 DNMT1 TTK JAK3 CDKL5 JAK1 PIK3CB PIK3CA PLA2G10 LCK KDR MAP3K12 CES1 PON1 PROKR1 CYP2A6 PRMT5 AKR1C2 CDC7 ALKBH3 EGFR CDK6 SLC29A1 MMP26 CDK7 BCL2 SCN9A LDHB PTGES2 ARG1 AOC3 BACE1 SREBF2 KISS1R CYP1A1 CES2 CFTR PDE5A QPCT NR1D1 PRKCG GRK3 HK1 GPR35 TGFB1 ATIC S1PR2 MMEL1 PTPN6 OPRM1 FPGS ITGB5 UBLCP1 CTSS XDH PI4KB HDAC7 ESRRA HSPB1 NR1I2 SIRT1 HDAC3 TNF TKT PTGES PTGIR SRD5A2 FGFR3 AGPAT2 KCNJ6 AKR1C4 FBP1 TRPV3 CD81 HPGDS SPHK1 MMP3 MTNR1A RBP4 HSPA8 CSK PIK3C2A KIT CCNT1 EPHX1 MAPK14 S1PR1 RPS6KA1 DDR2 NPY1R CYP1B1 WDR5 NOX4 ADRA2A FLT3 ARG2 TTR SCN10A P2RY12 YWHAG HSD11B1 PTGS2 TAS2R31 CA7 CAMK2B SLC47A1 GRM2 OGA MMP15 PRKAG1 GRIK2 CXCL8 MMP1 PLEC EPHA2 ADAM17 IDO1 HSP90B1 P2RX3 PLA2G2C RARA APP ESRRG CXCR4 METAP2 F3 PDF TREH CDC45 GRM5 LYN ABL1 METAP1 SLC1A3 HDAC8 XPNPEP2 DNTT PTGER3 ADAM33 CA9 MGLL BAZ2B ANPEP ADAM9 MAP3K14 PLG CCND1 PDE4C CCR3 PRKAA1 CASP7 PRKCA ACACA HDAC4 LIPG ESRRB PSEN1 ENPP2 SLC2A1 TNKS2 HCK SLC5A1 PCNA CYP3A4 GRK5 TNKS MIF EPAS1 EDNRB PYGL GABRA1 PRKD1 DTYMK SSTR3 MPI HPRT1 TDP2 CXCR2 CHRNA7 ME1 CHRM2 CDK1 PCSK7 FCER2 F13A1 IGFBP3 LGALS3 APOB SLC9A1 IKBKB BCR PRKCB RORB GPBAR1 LRRK2 YES1 CAPN2 CDA ITGB7 CA6 CTSG HSPA1A AGTR1 NOS2 NUAK1 ITGAL UPP1 PHLPP2 EPHA4 PTK6 CLK2 TYK2 KDM4A KCNA3 SRD5A1 DHFR PTPN1 STAT6 CTSK ADRB2 AXL HTR3A CYP2C9 PABPC1 TAB1 ABAT RXRA MPG SI PTPN22 CTSL OPRL1 GRIN2A CSNK1A1 GSR ADRA2C GRK7 CLK4 ATP12A ZAP70 ADRA1B ADORA3 SLC6A3 HSF1 LGMN DSTYK MPO CLK1 PIK3CG STK17A GABBR1 USP1 PTGDR2 C3AR1 PTPRS SMARCA4 CCNC SIGMAR1 MAP2K7 PTK2 TTL TACR3 HPGD GSTP1 BCL2L1 PHKG2 PLA2G5 PARP1 INSR PRMT1 PRCP ABCC1 HTR1A TAOK3 MAPK9 CALCA TAOK2 RCOR1 VCAM1 PRMT8 AHCY DOT1L PSMG3 GLP1R HDAC1 DDR1 PIK3C2G SOD1 ADCY5 CPT1A TUBGCP4 S1PR5 TERT MMP16 ADRB1 RARG KCNK9 TAAR1 CYP17A1 EPHB3 GAA PDK2 PLA2G4A GLUL RAC1 NR5A1 HCRTR2 MAPK1 PRSS1 DBF4 CA5B KCNA5 PDE3A ROCK1 SLC2A3 MAPT CHEK1 GABBR2 AMY1A CARM1 PTPN11 AURKB GLI2 CCNB3 CCNE2 WNT3A NCOR2 FFAR1 APEX1 TPSAB1 ITGB1 PGGT1B FNTA MDM4 RASGRP3 AR CYP2D6 DNMT3B ASAH1 EPHB1 CDK9 PARP2 NR3C1 CRHR1 BCAT2 RXRB CHRNB4 MBD2 MAPK3 PPP5C NPC1L1 KCNK3 ODC1 STS DPP8 ROS1 HTR4 PTGER4 SOD2 HTR7 PORCN TUBB1 ROCK2 ALOX15B FGFR1 BMP1 SQLE NR1I3 HDAC2 PPM1A AHR KDM4D IRAK4 UTS2R CXCR1 SOD3 MMP25 AKR1C1 P2RY1 RARB TOP2A ALOX15 ADRA2B EPHB2 CYP26A1 CHRNA3 MAP3K8 RET DRD2 CMA1 FABP3 GLO1 CLK3 MTOR SLC6A4 DAPK2 CCND3 DAGLA CSNK1G2 ADORA2A CTSV GRIK3 SSTR1 DNM1 MAP2K2 TNK2 GPER1 ADRA1D GNRHR EIF4H ALPG CALM1 BIRC5 OPRD1 AVPR1A HTR1D ABCB1 AMY2A NEU2 LTF CCKBR ACVR1 FDFT1 HRAS S1PR3 PAK4 TOP1 ESR2 FLT4 TNNC1 SNCA NEU4 HTR2B CCR4 SLC30A1 ATR CHUK LNPEP UGT2B7 VRK2 EPHA7 SERPINE1 BRD2 PRKCZ TFRC PTP4A3 GRIA2 PPP2R5A PLCG1 CTRC PRSS3 MERTK P2RX7 POLA1 ABCG2 SLC18A2 ALPL RRM2 ERN1 NEK1 GLI1 CYP19A1 CBR1 RPS6KB1 FABP4 TBXAS1 MAG SCN2A ATM SLC10A1 TBK1 MGAM C5AR1 HTR2C HCRTR1 TMPRSS11D PPARD PTGS1 HDAC10 SOAT2 IDE MPEG1 NCOR1 TGFBR1 CYP1A2 MMP13 CHEK2 SLC27A4 MAP4K4 POLB PIM1 CSNK1D ADORA2B EZR LDHA HSD17B2 VDR GIPR DYRK2 TUBB3 ALDH2 KLK2 CDK5 STAT3 CASP3 ALAD PRKCD PRKCE RELA PDGFRA CHRNA4 PBRM1 GGH FASN CSNK1G1 CNOT7 IMPDH2 CASR KCNJ5 FAAH MAK CCR1 PDK4 CNR2 IDH2 RPS6KA4 DYRK1A SORD HTR1B IGFBP4 PDE10A MTAP CTNNB1 HSD11B2 PIK3CD DAO SCD PFKFB3 ADA DNASE1L3 TACR2 MAP3K7 SSTR2 TNNI3K TYR LGALS9 CALCRL MME DNM2 PIP4K2C EPHA3 TUBGCP6 PTPRC CHRM1 NEK6 FGR CYP11B2 CYP24A1 PDE4A MST1R XIAP PPARA NOS3 NOS1 FECH PTAFR IGFBP1 CASP6 SFRP1 PDE6D BCL2A1 ALDH1A1 GABRG2 EZH2 HRH2 NR3C2 ADAMTS4 GRK2 KLK1 HK2 GUSB DHCR7 AMPD2 PDE4B CREBBP DRD1 KCNMA1 BRD3 PTGDR HDAC6 HIPK4 EIF2AK2 EGLN1 ADCYAP1R1 SSTR4 GLRA2 BMP4 HDAC11 PTPRF DUSP3 TGM2 NOX1 KDM5C DAPK3 GSK3A CD22 PLK4 TF PGK1 MMP12 ITGA4 CTSA ACVRL1 SPHK2 SLC22A6 F10 AKT2 OAT NR1H4 AKR1A1 MMP7 CETP NLRP3 PRF1 PDGFRB SLC18A3 GAK PIK3R1 NAMPT FTH1 ITGA2B PTGFR CDC25B DYRK1B CDK5R1 PLAU ACE GPR84 PRKCI EBP HPSE NR1H2 DMPK NTRK1 HTR6 VEGFA NAE1 ATP4B NR1H3 MAP2K3 PDE6C DYRK3 MC5R KDM5A NQO2 ACER2 IGFBP2 PITRM1 BRD9 ATP1A1 F9 CYP2C19 FUT5 S1PR4 F2RL1 FXN DRD5 PTPN2 PYGM EPHA5 CAMK2D CDC42BPA DPP7 NUDT1 CILK1 PDPK1 ACP1 XPNPEP1 GCK NTRK2 NPY5R GABRB3 ST3GAL1 AKR1C3 CDC25C CDK8 PRKCQ NAALAD2 GLRA1 RORC FABP5 HMGCR ITGAV KAT2A RPS6KA2 SHH TRPA1 DUT PIM3 PDK1 LTA4H PTK2B THRB PLA2G7 CCNA2 CHKA MAP2K4 ADCY10 SLC16A1 CASP8 AURKC GCGR CCR5 HSP90AB1

Column: mmc2.xlsx-Herba_Ephedrae_MH_234-Unnamed_3
Genes (234): CHRM2 GPR35 CDK9 OPRM1 SLC7A5 ADORA2A SIGMAR1 CHRNA7 ADRB2 CDK1 MYLK ADRA2C MMP3 HTR2C HTR3A F2 TOP1 ADRB3 CA7 AKR1C2 CXCR1 CA4 CCNE2 TERT JAK1 TK1 S1PR3 ESR1 TACR2 CHRNA5 ILK ROCK2 TYR PYGL OPRL1 CYP2C9 PTK2 TYK2 ADORA2B MMP12 EGFR KISS1R NMUR2 CA12 XPNPEP2 DPP4 ADRA1D AKR1A1 APP XPNPEP1 PEPD MAPT CHRM3 NOS2 OPRD1 GRIN1 MMP13 HTR7 ESR2 AKR1C3 GSR HTR1A DRD4 EBP CACNA2D1 ACER2 CHRNA3 CYP2D6 ADRA2A HSD17B3 FYN CHRNB3 DPP7 NUDT1 SYK CYP3A4 SLC6A2 SRC HRH1 PABPC1 S1PR4 AHCY CAMK2B AKR1B10 XDH CDC7 AMY1A PLA2G1B PLAU MCHR1 CA9 SLC22A6 AXL TNNC1 MAOB CYP19A1 ARG1 CES1 MPO CNR2 ANPEP PARP1 GABRA1 SLC22A12 CHRM1 ODC1 CFTR HTR2A AKR1C4 ALOX12 MTAP CDK6 PTPRS PKN1 ADRB1 AKR1C1 ACHE AHR ADRA1A AURKB CA6 SLC6A3 SPHK2 KDR ALK CHRNA4 HSD17B1 MMP9 AKR1B1 PIK3CG MAPK1 TRPV3 PNP CXCL8 TAAR1 NOS1 ABCC1 GLO1 METAP1 HTR2B BAZ2B CNR1 HSD17B2 FLT3 ALOX5 CA3 S1PR5 BAZ2A CA5A GRK6 SLC6A9 ALOX15 MET CCND1 AVPR2 CSNK2A1 TTR OPRK1 PNMT LCK MPG DRD2 SLC18A2 KIF11 PIM1 BACE1 DAPK1 HRH3 INSR CCNB3 CHRNB4 CDK2 ADORA1 HTR1D CHEK2 CDK5R1 CYP2C19 CES2 GABBR2 ESRRA ADRA1B AOC3 DRD3 PLK1 SPHK1 RCOR1 BCHE HRH4 TNKS NUAK1 JAK2 KCNH2 RPS6KA5 PTGS2 TOP2A KDM4E HTR4 PFKFB3 KDM1A ABCB1 NEK6 SLC6A4 CYP2A6 S1PR1 ADRA2B UPP1 GRIN2B CYP1B1 APEX1 NEK2 RPS6KA3 METAP2 CA1 KCNA5 CA13 CA14 CA2 PIK3R1 CHEK1 UGT2B7 MMP2 ABCG2 MAOA CCNE1 IGF1R TNKS2 CD38 GSK3B CCR3 JAK3 TACR1 AKT1 MAP3K5 NOX4

Column: mmc2.xlsx-Semen_Armeniacae_Amarum_KXR_419-Unnamed_3
Genes (419): DGAT1 POLB PRKCB ADCY10 HTR2A MAPK14 SQLE PDE4B TSPO PIK3CG NEU2 CYP26A1 ALOX5 CDA PDE10A GAA EGFR TGFBR1 SREBF2 HRH2 ASNS HDAC6 PDPK1 AVPR1A ALOX12 ESRRA LCK KCNH2 TREH ADRA2C LGALS3 MAG CCND1 SERPINE1 AURKB CD81 FABP4 PGR IDO1 TACR1 RORA HRH4 PDE6D GABBR1 CLK1 BACE2 SLC5A2 CA12 CLK2 PSEN2 PTK2 PI4KB MAPK3 HTR2C F11 VDR CYP2C9 CXCR3 SMO OGA MMP16 MAPK1 PTPRF FUCA1 FABP3 MDM2 CHRNA7 TERT CYP51A1 KIT CA1 GLI1 YES1 CCNT1 PDGFRA BCHE ERN1 P2RY12 GPBAR1 CYP26B1 CDC25A MCL1 PTGS1 GLUL HK1 PRMT5 NPC1L1 BRAF ADA MMP9 PTGER4 FNTA ADORA3 PTK2B RPS6KA2 HTR2B SCD AKR1B10 BCR PYGM MIF GRIK3 PTPN11 ZAP70 CA6 CDK5R1 PTPN6 HSD17B3 ESR1 CHRM5 PTPN1 TOP1 TBXAS1 NEU4 AVPR2 MGAM SRD5A2 CES1 ADRB2 PDE4D CHEK2 AMY1A ALK PRKCE SSTR3 PPARA PRKCH IL6 PPARD IDE CALCRL NPSR1 NEU3 CYP2C19 MC5R MMP2 PLEC TTR SLC5A1 NR1I3 ROCK2 ATP12A SRC FDFT1 CA5A HIF1A P2RX3 PIK3CA F10 CTRC NR1H3 MDM4 SIGMAR1 RXRB NAALAD2 CYP17A1 DRD3 FKBP1A FGF2 CTSG AHCY GRM5 SSTR4 F2R TRPM8 CHRM1 NOS2 DBF4 GRIK2 CCR5 PIK3CD TACR2 CYP19A1 SLC8A1 RPS6KA3 KCNA3 DHFR LGALS9 GSK3B SLC6A4 CYP11B1 HSD17B1 AGTR1 UGT2B7 PRKAG1 ABL1 PRKCA GLP1R CDK2 NR1I2 AR GLRA1 MC4R VEGFA PPP1CC CA2 RBP4 CCR1 CA13 MMP14 PDF TBXA2R NR3C2 PTGER2 MMP8 ADRB3 MTNR1B CCKAR TOP2A PTGER1 HDAC3 MTTP HTR7 ADORA2B NR1H4 PYGL IGFBP3 CA9 CNR1 FPGS HSD11B1 HRAS SSTR5 NR5A1 CA4 FABP1 PLA2G4A ATIC CES2 CCNB3 CASP3 CYP24A1 ENPP2 GRM2 MMP12 MMP1 PDE5A ADORA2A PDE4A FGF1 ADAMTS5 MAOB ALOX15 ESR2 ASAH1 SLC22A2 VCP ELOVL6 CASP7 PREP FLT1 ATP4B POLA1 GSK3A ALOX5AP CHIA HSD11B2 PTGFR NPY5R IMPDH2 USP1 KCNA5 SLC6A3 EPAS1 ACP1 C3AR1 TRPA1 ESRRB SOAT1 OPRM1 CA14 SLC29A1 TYR ACACB FAAH ADAMTS4 HPSE PPARG PPP5C PTGDR2 SERPINA6 CTSK APOB HTR3A GRIK1 ECE1 CTSD PRKCG GABRB3 IGF1R DNM1 INSR TYMP MOGAT2 FASN RET FGFR1 FLT3 MMP7 SLC22A12 PTGER3 PRMT1 CCNE1 SHBG P2RY1 CHKA KDR IMPDH1 ADAM17 NR1H2 FOLH1 CYP27A1 OPRD1 DRD2 MET STS SSTR1 NR3C1 NPY1R SLC22A6 AKR1B1 HSD17B2 HTR6 HSP90AA1 PRKD1 OPRK1 GGH KDM4E CDC25B CDK1 AMY2A PPM1B HRH3 CDK5 SPHK2 PRKCQ CA7 SAE1 AMPD3 CHRM2 HRH1 DTYMK NR5A2 PTGS2 PTGDR GCGR ROCK1 CMA1 CCKBR HTR1A HCRTR2 SSTR2 GIPR HMGCR PORCN NEK6 ALDH2 EIF4H PRKCD PTGES G6PD ADK ACHE SLC6A9 HPRT1 BCL2 FABP5 SLC6A2 CHRM3 FYN SIRT2 CHRM4 PRCP PABPC1 PPP1CA MTNR1A CCNE2 RAF1 SRD5A1 EPHX2 AURKA FFAR1 PTGIR MGLL LTB4R AKR1C3 ERBB2 RORC DRD4 TRPV1 EPHX1 GLI2 PNP PLA2G1B GCG IDH1 CNR2 PRMT8 HK2 PTPN2 GPER1 MAP3K14 RORB MMP13 ADRA2B FGFR3 PDK1 DRD1 BACE1 ADRA2A MAPT MST1R HCRTR1 PIK3CB KEAP1 CBR1 CFTR DHCR7 SI

Column: mmc2.xlsx-Radix_Glycyrrhizae_GC_905-Unnamed_3
Genes (904): CXCR2 MERTK GUSB DRD1 IGFBP2 ITGB5 CTSK ECE1 DAPK2 ATM PPARA AVPR1A PIK3C2G TAAR1 SRD5A2 CNOT7 ROCK2 AURKB PGR SCD EPHB1 CHRNA4 NR1H4 PYGM MYLK CCNB3 PTGDR GCK DUT MAP3K9 DYRK2 CCNA2 TTL SPHK2 SMARCA2 CYP19A1 TAOK2 TUBB3 HTR3A PYGL CPT1B OPRK1 NTRK2 PRKAA1 HSPA8 DHCR7 TYMP ACHE MPO TACR3 ADORA1 RXRG ASAH1 PDE4A CDKL5 FFAR1 CTNNB1 CLK3 CHRNA7 DAPK3 MAP2K7 PLA2G2C CD22 PFKFB3 INSR MTNR1A PNMT SCN10A PLAU ITGA4 BMX SOAT2 EPHA7 GABBR1 FABP5 RORC CCND1 ME1 CALCA KEAP1 SLC6A4 CTSV LTB4R MAP3K8 KCNA3 FUT5 SLC29A1 CYP3A4 GRB2 KDM4E WDR5 NR4A2 TSPO CYP17A1 EPHB2 ERN1 HTR2C PBRM1 ITGB1 HDAC7 METAP2 ENPP1 PDGFRB MELK DMPK PTPA PIK3CB GABRB3 TYRO3 LDHA CDC7 AKR1C3 TACR2 HDAC4 CCNC CXCR1 RAF1 CSNK1G2 NR4A1 BTK PTPN22 COMT AHR NPY5R SF3B3 SLC47A2 PTP4A3 EPHA4 DDR2 ABAT CALCRL PRKCB SLC22A6 BCHE MAPK10 AKT1 MAP4K4 PIM1 GSTP1 ABL1 TPSAB1 GLI1 HDAC9 SHBG CASK FABP1 ITGAV HSPB1 GNRHR CA13 PDE6D GRIA2 MMP12 HTR7 HSF1 TNNC1 FCER2 RIPK2 GRIN2A CDK8 ADAMTS4 MAPKAPK5 CFD CDC25B CDK6 STK17A MMP14 MAOA UBLCP1 RET PRKCE BCL2A1 OPRM1 CTSL CA14 CTSS FABP2 CBR1 MPEG1 SERPINE1 PTPN1 FGFR3 RARB MET ADRA2C DPP8 PTPN11 SLC1A3 NEK1 PDE3A CARM1 P2RX3 PRKACA SRD5A1 THRB PRKCA STS CCR5 GSK3A KAT2B HSP90AB1 PDE7A HLA-A PTK2 RASGRP3 CNR1 BMP4 PIM3 GRM1 GABRA2 FGR CYP1A2 OXTR CDK1 F11 ABCB1 F2R HTR2B DAGLA FDFT1 CA12 NR1H2 GRIA1 BCL2L1 LDHB TACR1 FBP1 GPR84 PARP10 CYP2C9 HMGCR CDK9 RXRA ELANE GRM4 TNF MMP26 ADRA2B NR1H3 TUBB1 RPS6KB1 TYK2 IL2 PIP5K1C LIPG SQLE ZAP70 ATP12A SCARB1 SCN9A QPCT MAP2K3 PIK3CG PIK3R1 SLC27A4 APP FOLH1 CXCR4 CTSB GSTA1 PCSK7 ACLY BRAF MMP2 ROCK1 PRSS1 PRKCD P2RY1 ESRRA VCAM1 ADAM9 MAP2K2 JAK1 ICMT PRSS3 CSNK1A1 GPBAR1 CCR3 CES2 HTT EIF2AK2 PAK4 BAD ALDH1A1 CASP8 AKR1A1 BACE1 NOS2 CAMK4 PTK6 TGFB1 TAB1 PLA2G2A PDK3 CA9 PLA2G7 TAOK3 NPC1L1 NOX4 SOAT1 NISCH NAMPT NEK6 SIGMAR1 DNM1 EP300 MBD2 KIT CDK4 PARP1 JUN AMPD2 IDO1 CASR ITK CHRM3 NQO2 CA7 TDP2 SAE1 PLA2G1B AKR1C4 IKBKE S1PR3 HTR4 CD81 HSP90AA1 ALPL CDC25C FABP4 S1PR5 C3AR1 CTRC LIMK2 PDK4 USP1 ALOX15B KLK2 NR1D1 CAPN1 IGFBP1 LCK CCNE1 CREBBP DNMT3B MMP7 RPS6KA4 BCAT2 CHEK2 HDAC5 GLP1R F9 BAZ2B ADRA1B LTA4H YWHAG PARP2 ADAM33 F2RL1 MARK1 SLC5A1 DRD2 MMP1 CPB1 DDR1 GCGR CA4 MAP3K14 MAOB EPHA3 EDNRB MAP2K4 SPHK1 PDE4B STAT6 LGMN APEX1 ARG1 G6PD PON1 CLK2 HDAC6 PRKCI GLRA1 DPP9 FASN HSPA1A PI4KB PSMG3 DHFR VCP BDKRB1 ITGA2B GABRG2 MAPK9 ADRA1A MAP3K12 PDF RARA EPHA8 MCHR1 KCNA5 GRIN1 RELA NR3C1 SIRT1 CHRM2 AKR1C2 SHH SYK HDAC1 PDE5A CTSD HPGDS RXRB ROS1 ESRRB ATR MAST3 NEK2 CDK5R1 TEK LNPEP PTGES MAPK1 HTR1A DAPK1 CA3 DRD5 ANPEP CCKAR SLC22A12 CBFB ACE KDM5A ADCYAP1R1 HIPK4 SORD MKNK2 NPBWR1 SLC2A3 EDNRA FABP3 ILK PDE6C LIPC PSEN1 ALOX5 CMA1 HTR1D PDE4C KCNK3 SRC GAK KCNJ5 ALOX15 CASP6 SNCA THRA CASP7 TRPA1 HSD17B2 OPRD1 PLAA WNT3 GRK7 HSD11B2 AHCY XIAP SREBF2 HTR2A EGLN1 SLC2A1 HDAC3 TNKS FGF1 PTGS1 TRAP1 TRPM8 SLC18A3 DOT1L F3 PTGER2 MMP9 PKN1 TK1 HTR1B EPHX2 GRM2 IGFBP6 CCR1 PDE10A MPG DNMT1 DYRK1A PIP4K2C POLA1 IKBKB AMY1A RAC1 ESRRG ADORA2A HNF4A KLK1 CNR2 NR1I2 JAK3 IGFBP3 SERPINA6 BIRC5 LIMK1 SLC2A2 HSD17B1 SIRT2 PDK1 PTPN6 PIK3C3 LRRK2 CDK5 CPT2 HCK ST3GAL1 OAT PDK2 CA5A ACVRL1 FLT3 TAS2R31 NFKB1 PTGES2 ST6GAL1 GIPR TNK2 DNASE1L3 GLO1 PRCP SORT1 TYMS SLC10A1 SLC47A1 PLG FGFR2 SGK1 SLC16A1 PRF1 CYP1A1 HSD11B1 ODC1 DNTT MMP10 CRHR1 CSK ABCC1 RPS6KA2 PDGFRA SMARCA4 TBK1 KCNH2 MKNK1 ADORA2B MAK ADCY5 DPP4 GRM5 P2RX7 FGFR1 ADAM17 CYP1B1 PIK3CA CDC42BPA MDM4 TTR CSNK2A1 BACE2 RRM1 DRD4 KISS1R PGK1 ALDH2 HCRTR2 FNTA PTPRC PHLPP2 CHRM1 PPM1A PPARG ACVR1 HRH3 HTR6 NR1I3 DUSP3 VRK2 GSTM2 PLCG1 PDE2A PTPRF CA5B AGTR1 TOP1 EPHB3 PRKDC NUAK1 PTGS2 PRKD1 MCL1 FLT1 SLC6A3 HCRTR1 DAO TLR9 CILK1 REN PLA2G5 SLC6A1 KLKB1 NOX1 CAMK2B HDAC11 MAPK8 WEE1 CDK2 EPHA1 MMEL1 CHRNA3 GABRA1 CD38 ADRA1D PDPK1 JAK2 DPP7 NR3C2 SSTR2 SCN2A TBXAS1 BCL2 IMPDH2 PLK4 EPHX1 DSTYK CYP11B2 MDM2 IGF1R TBXA2R ALOX12 CA1 AKR1B1 DBF4 PGF EPHB4 AKR1B10 CLK4 CDC45 GRIK1 STAT3 GRK3 AGPAT2 CYP2D6 PROKR1 TTK WNT3A PTGIR BAZ2A ERCC5 PPARD IGFBP4 ADRA2A MAP2K1 ATP1A1 NCOR1 PLK1 MMP15 BRD2 HDAC8 TNKS2 PTPN2 DNM2 RORA MAPT TKT PLEC AVPR2 KAT2A NCOR2 PRKCQ TOP2A KDM4D PRKCG GSK3B NAAA DHODH IL6 PIM2 PHKG2 METAP1 BRD4 ITGAL YES1 PTGDR2 PCNA NLRP3 ABCG2 PIK3CD F10 ALPG HPSE PTGIS PTK2B UGT2B7 FEN1 CHEK1 FLT4 PDE4D BRD3 DGAT1 CDC25A AURKA GLS COQ8B CSF1R HSD17B14 RPS6KA5 MAP4K2 PRKG2 MMP13 AURKC ABHD6 PTAFR IRAK4 SLC8A1 CHUK CPT1A CETP ADRB3 MPI CASP1 C5AR1 CACNA1C PSEN2 CDK7 FYN ADAMTS5 SLC9A1 HRH1 ERBB2 HSP90B1 LDLR ADRB1 CA6 EPHA2 PTGER1 CCR4 GCG GRK6 GLUL ACP1 BDKRB2 HDAC10 SLC5A2 RPS6KA3 TRPV3 F2 KIF11 IGFBP5 SLC6A2 ALK KCNMA1 F13A1 AKT2 TRPV1 DRD3 KDM4C PTPRS CYP2C19 KDR RPS6KA1 GRK5 PRKCH GRIN2B CAPN2 MAPK11 TMPRSS11D NPY1R HPGD ADAM10 KCNJ6 PTGER3 NTRK1 SFRP1 CA2 AR ESR2 KDM5C ACACB UTS2R MT-CO2 MMP3 PREP GRK2 PPP2R5A MAPK3 SETD7 TERT CSNK1G1 PIK3C2A S1PR1 DYRK3 AXL CLK1 ADK EPHA5 CASP3 PLA2G10 CFTR CTSG CYP51A1 GLI2 STK17B EGFR S1PR2 ALOX5AP BRD9 CALM1 LYN CHRNA5 AKR1C1 MMP25 MGLL TXK MAPKAPK2 RARG LIG1 TGM2 ADRB2 PRKCZ HDAC2 CAMK2D XDH EZH2 ATP4B EZR GART GRIK2 CCKBR MIF VEGFA PTGFR MMP8 KDM1A CCNE2 HIF1A KCNK9 MTNR1B ACACA FAAH XPO1 PGGT1B GPR35 MTOR PRKD3 BLK NAE1 ADORA3 VDR CES1 SSTR5 MAP3K7 DYRK1B CSNK1D MMP16 CXCR3 TNNI3K PLAT CCND3 FKBP1A GSR TGFBR1 EIF2AK3 POLB EIF4A1 TAOK1 MAPK14 PITRM1 EPHA6 ESR1 IDH1 HSD17B3 MGAM MME IMPDH1 CDK13 GLRA2 TYR PLA2G4A CYP11B1 KDM4A EPAS1 CTSA PPM1B PTGER4 CCNT1 ITGB7 SMO PRMT1 BMP1

Column: mmc2.xlsx-Gypsum_Fibrosum_SG_33-Unnamed_3
Genes (33): IDH2 TUBGCP3 PPP1CA HMOX2 CCS FTH1 FN1 AKT1 SOD3 TUBGCP6 ITGA2B ARG1 TFRC ALAD CNDP2 TUBGCP4 LTF APIP RRM2B TF SLC30A2 SOD1 ALKBH3 SOD2 CASP3 RRM2 SLC30A1 ARG2 ITGB3 FXN FECH HSP90AA1 NOS3

Column: mmc4.xlsx-MXSGD_against_COVID-19_targets-Supplementary_Table_S5_83_common_targets_between_MXSGT_and_NCP
Genes (83): NFKB1 IL2 LCK SERPINE1 CYP2D6 FN1 PIK3CG STAT6 F10 LGALS3 TFRC TBK1 BRD2 CDK4 DPP4 BAD TMPRSS11D GRB2 CASP6 CCR5 HSPB1 CCR1 CXCL8 VCP CTSB MAPK8 PPARG BCL2 PLAU CCR3 FGF2 TTR BCL2L1 PIK3CA PRKCE ABCC1 ANPEP CASP3 PIK3CD NOS2 PIK3R1 JAK1 NOS3 ERN1 EGFR EIF2AK3 AGTR1 ADA MAPK14 CXCR3 MAPKAPK2 CASP8 PARP1 ACE PIK3C2A HPGDS PTGS1 ITGB1 G6PD MAPK1 F11 PRKCA MAPK3 PTGS2 TGFB1 CREBBP SOD1 EIF2AK2 ADAM17 HLA-A PLA2G4A RELA FCER2 MCL1 PIK3CB CD81 CCND3 IL6 TF TNF CTSL MERTK ITGAL

Column: mmc4.xlsx-Herba_Ephedrae_MH_17-Unnamed_3
Genes (17): PIK3R1 NOS2 ANPEP JAK1 CXCL8 ABCC1 CYP2D6 MAPK1 PLAU TTR PTGS2 LCK PARP1 EGFR DPP4 CCR3 PIK3CG

Column: mmc4.xlsx-Semen_Armeniacae_Amarum_KXR_36-Unnamed_3
Genes (36): PPARG CCR1 NOS2 FGF2 MAPK1 CASP3 PIK3CA TTR PIK3CB PIK3CG MCL1 IL6 CD81 PTGS1 AGTR1 F11 PLA2G4A PIK3CD ADAM17 MAPK14 F10 G6PD CCR5 PTGS2 CXCR3 SERPINE1 EGFR PRKCE PRKCA LGALS3 ADA LCK VCP MAPK3 BCL2 ERN1

Column: mmc4.xlsx-Gypsum_Fibrosum_SG_6-Unnamed_3
Genes (6): FN1 TF CASP3 NOS3 SOD1 TFRC

Column: mmc4.xlsx-Radix_Glycyrrhizae_GC_74-Unnamed_3
Genes (74): TTR HPGDS CD81 AGTR1 PLAU PARP1 CXCR3 G6PD MAPK1 HSPB1 LCK RELA PRKCA ABCC1 BCL2L1 PIK3CD MAPK14 CCR3 HLA-A DPP4 PIK3CA NOS2 TMPRSS11D TBK1 CASP6 CTSB GRB2 MCL1 PIK3R1 BAD MAPKAPK2 CTSL BCL2 STAT6 IL6 CCR1 CDK4 EIF2AK2 FCER2 PIK3CB BRD2 PPARG CASP8 ITGAL ITGB1 CCND3 NFKB1 F11 JAK1 PIK3CG MAPK3 CYP2D6 TGFB1 VCP PRKCE EIF2AK3 CASP3 EGFR TNF SERPINE1 ADAM17 PTGS2 CCR5 CREBBP MERTK F10 PIK3C2A PTGS1 PLA2G4A IL2 ACE ANPEP ERN1 MAPK8

Column: mmc4.xlsx-Sheet1-Unnamed_4
Genes (10): PIK3CG STAT6 CCND3 GRB2 BCL2L1 IL2 IL6 PIK3CD PIK3CA JAK1

Column: mmc3.xlsx-All_targets_303-Supplementary_Table_S2_Known_COVID-19_related_targets
Genes (297): PIK3C2A CLEC12A TMPRSS2 CD14 EEF1A1 CXCL11 ADAM17 IFITM1 RIGI GZMA BMP6 HSPB1 PLAU DDX1 UBE2I PPIA FCER2 PML SEMA6A MARCO ATP8B1 TMPRSS11D CCL4 PRRT2 CBLB GAPDH FN1 IL10 IRF1 TP53 PTGS2 ALB HAVCR2 MAPK1 LCN2 BCL6 CREB1 IL2RG TRAF3 PIK3R1 CD34 MBL2 CASP8 PLAUR RUNX1 NPTX1 CCR1 MMP28 KPNA2 CD3D ARF1 TOLLIP ITGA5 CTSB OR8U9 MAPK8 SPI1 IL13 SGTA IL23A MAVS LGALS3 HLA-C SUMO1 BCL2 IL17RA FAH NOS2 FURIN HAVCR1 APOE CXCL2 CYBA CXCR3 LMAN1 OAS1 CD3E ATF2 IL17A B2M STING1 ICAM1 IL1A MAPKAPK2 IL12RB1 RB1 ERN1 APOD CASP3 NFIC PTGS1 NLRP12 CD4 ABCC1 GRAP2 CR1 HLA-A LCN1 MCL1 AGTR1 SMAD7 AGT RNASE3 CXCL8 IRAK3 MX1 SMAD3 JAK1 PIK3CA CCL3 PRKCE RELA MUC5B SFTPC IL6 ITGA1 CYBB RHOB IL22 PCSK5 LBP GBF1 CEACAM5 TTR PALS1 IFNL1 RNF19A EIF2S1 MIP CREBBP CXCL6 STAT6 CARD9 TXN XPC CTSL DUSP1 CXCL10 TFRC FGF2 SH2D3A PARP1 TMEM233 SERPINE1 EIF2AK3 ITGAL VTN TNF IL17F BAD STAT2 ANXA11 DPP4 POU5F1 MAPK3 SLC46A1 CCL2 UBB RNASE2 IFIH1 LEP KPNB1 HELLS ACRV1 KPNA4 AIMP2 G6PD SORCS3 HSPA5 CARD11 IFNB1 IL2 ENDOU DROSHA EGFR SOD1 ICAM3 HPGDS CASP6 IL4 BRD2 PRSS2 GOT1 CBL IRF3 CD81 NFKB1 IFNG HLA-DRB1 BAK1 F11 HFE F10 CAT SLC17A5 CD79A TMPRSS13 NPM1 PPARG CANX NOS3 BAX TGFB1 BCL2L1 CEACAM3 MERTK PIK3CG ADA NUDT2 RBM45 ATP6AP1 VCP BAG3 CCL5 TLR10 TBK1 CALR HLA-B RELB CXCL9 CCL11 IL18 PIK3CD BST2 CHKB ITGB1 ANXA5 EIF2AK2 CD151 IFIT2 IL1B VAPA EGR1 APOA1 RPS27A CST3 CCL7 STAT1 CDSN IFITM3 IFITM2 CCR5 ACE GNL1 IFNA13 CCND3 IL5 CP CYP2D6 TNFRSF11A ANPEP CSF2 FOS CD40LG PIK3CB CD3G IKBKG TF PLA2G4A GPT SFTPD CXCL1 IFNA1 MAPK14 CTRL LCK TRIM56 CRK C8G CD46 CCR3 SEC23IP FGL2 ANXA2 HMOX1 RAPGEF3 HNRNPA1 ERVW-1 THBS1 AHSA1 F8 TRIM25 AHSG MYOM2 CLEC4M IL16 SLC40A1 TPO ISG15 MASP2 POLDIP2 CDK4 PRKCA CD209 GRB2 FCGR2A ACE2

Column: mmc3.xlsx-DIsGeNet_95-Gene
Genes (82): HLA-DRB1 ACE NFKB1 DPP4 GPT MERTK RBM45 MAPK14 AHSG MCL1 IFNG BAG3 CTSL B2M CLEC4M CDSN RB1 MIP IL2 GOT1 PRRT2 ATP6AP1 HLA-B PPIA IFNA1 POLDIP2 MYOM2 IL10 FCER2 XPC RNASE2 SH2D3A RNF19A SEC23IP TNF FN1 BST2 AGT NFIC MASP2 CCL5 CXCL6 CALR CR1 ANPEP HLA-A MAPK1 TPO DDX1 MBL2 TMPRSS2 BCL2L1 ICAM3 AHSA1 CXCL1 FGL2 TMPRSS11D GAPDH GNL1 UBE2I ACE2 CCL2 GRAP2 AIMP2 OAS1 VTN IL12RB1 TRAF3 CXCL10 IFNB1 ACRV1 MX1 SEMA6A CRK CXCL8 BRD2 IRF3 IFNA13 ERVW-1 ADAM17 IL6 CD209

Column: mmc3.xlsx-GeneCards_228-Gene_Symbol
Genes (227): CCL4 LCK ALB EGR1 ADA CASP3 PIK3R1 TLR10 MBL2 CEACAM3 F8 RUNX1 ANPEP TFRC PTGS1 CD209 GPT ICAM3 LCN2 OR8U9 ITGA1 IL6 RHOB KPNA2 CLEC12A CD81 NPM1 TMPRSS13 STING1 IFITM3 IFNG CHKB CXCL11 MX1 SH2D3A APOE GBF1 AHSG CEACAM5 ICAM1 CXCL2 BAX IFNL1 CCL7 HAVCR1 CREB1 EIF2AK3 RB1 RELB HAVCR2 CD3G STAT2 SFTPD RELA ANXA2 PIK3CG PML SPI1 ADAM17 ATF2 STAT1 MAVS FGF2 BAK1 CBLB MAPK8 ACE2 HLA-B RIGI RAPGEF3 IL13 OAS1 PLA2G4A FURIN SMAD3 PARP1 CXCL10 ANXA5 ITGB1 LCN1 IL5 VAPA EEF1A1 KPNB1 TNF BMP6 TRAF3 MAPK1 CSF2 CREBBP TMPRSS11D IL1A NUDT2 ITGA5 HELLS EGFR SLC17A5 NPTX1 TRIM25 CD14 MAPK3 CASP6 PTGS2 DROSHA RNASE3 PCSK5 TTR IL4 FCER2 GRB2 NOS3 PALS1 GZMA CCND3 IFITM2 HSPA5 NLRP12 MCL1 JAK1 CTSB ARF1 NFKB1 CCL11 RPS27A PRKCE TP53 CBL CCR1 CST3 SUMO1 MAPKAPK2 ERN1 IL17A CD3D IL16 IRF3 CD79A CANX PIK3CB VCP FAH NOS2 CD34 IL1B HLA-DRB1 IRF1 LMAN1 ACE PPARG KPNA4 TMEM233 CTRL MYOM2 CD46 TXN CDK4 CD3E PIK3CA IRAK3 CCR5 F10 HLA-C PIK3C2A PIK3CD CD151 CAT HPGDS MAPK14 IFIH1 CCR3 TGFB1 EIF2AK2 IL10 CP IFNB1 TMPRSS2 CCL3 SMAD7 G6PD CD4 HLA-A APOD GAPDH IFNA1 HMOX1 CXCL8 BCL2L1 PRKCA CARD9 DPP4 SGTA HNRNPA1 EIF2S1 TOLLIP CCL5 CASP8 POU5F1 PPIA IL18 HSPB1 CCL2 CXCR3 CD40LG PRSS2 FOS DUSP1 F11 SOD1 ISG15 APOA1 TF C8G CXCL9 ANXA11 ITGAL IFITM1 CTSL MASP2 FCGR2A BCL2 SLC40A1 SERPINE1 TBK1 HFE BAD UBB STAT6
